Paper: PMC7031043
Source: Rummagene, which extracts columns of genes from supplementary tables. Genes are given as human symbols even where the study used another organism, and not in the table's order.

Column: 41380_2019_473_MOESM20_ESM.xlsx-HTR2a_network_mapping-human_symbol
Caption: small number of key pathways that together regulate 5-HT2A signaling (Fig. 5c and Table **S4**)  Supplemental Table S4
Genes (159): MAPK8IP1 ITGAV PANX1 PAK1 PRDX2 ATP2A2 COPS5 SMAD1 HIPK3 HIPK2 DUSP10 PKNOX1 NDUFA6 BMP4 MAPK8 GRM7 ERCC2 TLR9 CITED2 MAPK9 PIGU DUSP3 TIRAP NR1H3 HUS1 TRAF6 ITPKB TRPV2 IRS1 CACNA1G VARS1 FOXO1 PIK3CA MAP2K1 MAP4K4 ARRB2 VEGFB MAP3K1 SKP1 WFS1 MRE11 SLC26A1 PI4K2A IQGAP3 SPRY1 ERCC1 APTX GHRL POLA1 UCHL3 MAT2A PKD2 GAB1 MTM1 DUSP6 ZNF274 FRS2 MAP2K7 NDRG2 OCRL SEC61B ADAM9 CD74 DAXX RAD23A CDIP1 MAP3K7 ANG EPPIN PIN1 MTMR3 ATP1A1 PSMD10 RXFP3 RIPK2 PRDX1 MAML1 NR1H2 ID1 MAPK8IP2 TP73 XRCC4 ATP2B2 MEF2A NMUR2 SPAG9 VRK3 GNAS RNF168 HDAC3 ELK3 TPD52L1 BBC3 GAS6 NF1 USP6 RBM4 SORBS3 PTPN11 TRAF2 VCP HTR4 CDC42 SLC27A1 DUSP22 MUL1 BRAP NMUR1 SLC24A3 DPM1 NF2 PSMD11 PIK3R2 MAP3K5 DPM2 RAD50 SLF2 ALOX5 STIM1 SYNJ1 TGFBR1 APC POLD1 TRAF7 PRKCD IMPA1 SCG2 CD27 KAT2A TRPC1 TAOK1 GRB2 GSTP1 MKNK1 TNIK GCK RBBP8 RAD23B AXIN1 TRPV1 PIP4K2B TRIB1 PLA2G6 SHC1 PTGS1 SREBF1 HCN1 CD44 TF PEX7 ERCC6 TMTC3 ATM HRAS DAZAP2 IBTK P2RX4 PLCE1 MEN1
